Source: Rummagene, which extracts columns of genes from supplementary tables. Genes are given as human symbols even where the study used another organism, and not in the table's order.

Genes (9): GNG7, PENK, EGR2, TAC1, DRD2, GPR6, CCN1, ADORA2A, DLK1
Column: v1.xml-Table_1-Symbol

Genes (8): DRD2, PENK, CCN1, GPR6, EGR2, ADORA2A, GNG7, TAC1
Column: v1.xml-Table_2-Symbol

Paper: PMC13534903
